Paper: PMC9886283 (part 166 of 238)
Gene lists read by software from the paper's tables and supplementary files (Rummagene). Names were converted to human gene symbols, whatever the organism studied; row order is not kept.

Column: Table1.XLSX-target_module_dn_symbol-Unnamed_123
Caption: Click here for additional data file
Genes (2492): A2M AAGAB AARS1 AARSD1 AATF ABCA2 ABCA3 ABCB6 ABCC3 ABCC4 ABCC8 ABCD2 ABCD3 ABCD4 ABCF3 ABCG4 ABHD17A ABHD3 ABHD4 ABI3BP ABT1 ACACA ACAD10 ACADM ACADVL ACAT1 ACAT2 ACD ACE ACIN1 ACKR4 ACOT11 ACOT9 ACP6 ACSL5 ACSS3 ACTB ACTN1 ACTN3 ACTN4 ACTR1B ACTR6 ACVRL1 ADA2 ADAM11 ADAM17 ADAM30 ADAM9 ADAMTS6 ADAMTS8 ADAMTSL3 ADAMTSL4 ADAP2 ADCY6 ADCY8 ADGRG1 ADGRG2 ADGRL1 ADGRL3 ADGRL4 ADH5 ADI1 ADO ADRA2C ADRM1 ADSS2 ADTRP AFG3L2 AGFG1 AGPAT1 AGPAT5 AGRN AGT AHCY AHI1 AHSA1 AIRIM AJAP1 AK1 AK2 AKAP11 AKAP12 AKAP5 AKAP7 AKR1A1 AKR1B1 AKR1B10 AKR1C1 AKR7A2 ALAD ALAS1 ALDH6A1 ALDH7A1 ALDH9A1 ALDOA ALG8 ALOX5 ALOXE3 AMIGO2 AMOT AMPD1 AMZ2 ANAPC15 ANAPC5 ANGEL2 ANK2 ANKRD10 ANKRD11 ANKRD12 ANKRD28 ANKRD49 ANO10 ANTKMT ANXA1 ANXA11 ANXA2 ANXA3 ANXA4 ANXA5 ANXA6 ANXA7 AP1S1 AP2B1 AP5M1 APBB1 APC2 APLNR APMAP APOBEC3G APOLD1 APPBP2 APPL2 AQP7 ARC AREG AREL1 ARF1 ARF6 ARHGAP1 ARHGAP15 ARHGAP19 ARHGAP29 ARHGAP35 ARHGDIA ARHGEF15 ARHGEF17 ARHGEF26 ARHGEF28 ARHGEF3 ARID4A ARID4B ARIH2 ARL14 ARL2 ARL4C ARL4D ARL6IP1 ARL6IP4 ARL6IP5 ARMC7 ARMC9 ARMCX4 ARMCX6 ARMH3 ARNT ARNT2 ARPC1A ARPC3 ARPP19 ARSA ASCC3 ASF1B ASPH ASPM ASS1 ASTN2 ATF1 ATF2 ATF5 ATF6B ATG5 ATIC ATOX1 ATP10A ATP11A ATP11B ATP1B1 ATP1B3 ATP2A3 ATP5F1C ATP5F1D ATP5F1E ATP5IF1 ATP5MC1 ATP5MC3 ATP5ME ATP5MJ ATP6V0B ATP6V1B2 ATP6V1G1 ATP8B2 ATPAF2 AURKA AURKAIP1 AURKB AVEN AVL9 B2M B3GALT4 B4GALT1 B4GALT3 BACH1 BAG3 BAG6 BAMBI BASP1 BBIP1 BBLN BBS10 BBS9 BBX BCAS2 BCAS3 BCCIP BCL7A BCL7B BCL7C BEGAIN BET1L BHMT2 BICC1 BICDL1 BIN1 BIN2 BIRC5 BLCAP BLM BLTP1 BLVRA BMI1 BMP2K BMS1 BMX BNC2 BNIP3 BNIP3L BOP1 BPNT2 BRAF BRAP BRCA1 BRD1 BRD7 BRD8 BRMS1 BRSK2 BTAF1 BTBD8 BTD BTN3A1 BUB1 BUB1B BUD23 C11orf24 C14orf93 C19orf53 C1QBP C1R C1orf174 C2 C2CD5 C2orf42 C2orf68 C2orf72 C7 C8orf33 CA11 CA5B CACNA1G CACNA2D1 CACNG3 CALCOCO1 CALCRL CALM3 CALU CAMK1 CAMK1D CAMK2G CAMKV CAMSAP2 CAMTA2 CANT1 CAPN1 CAPNS1 CAPRIN1 CAPZB CARHSP1 CARM1 CARS2 CASC3 CASK CASP10 CASP4 CASP5 CAST CAT CBFA2T2 CBLB CBLN1 CBS CBX5 CCDC121 CCDC134 CCDC177 CCDC51 CCDC57 CCDC85B CCDC86 CCDC88C CCL11 CCL18 CCL19 CCL21 CCL23 CCN4 CCNB1IP1 CCNB2 CCND1 CCNE2 CCNF CCNG2 CCNH CCR4 CCRL2 CCT3 CCT4 CCT5 CCT7 CCT8 CD14 CD151 CD164 CD19 CD1D CD209 CD22 CD226 CD300A CD320 CD4 CD40 CD44 CD47 CD48 CD74 CD93 CDADC1 CDC123 CDC16 CDC20 CDC23 CDC42EP1 CDC42EP3 CDC42EP4 CDC45 CDC6 CDCA3 CDCA8 CDH2 CDH5 CDH9 CDK1 CDK10 CDK12 CDK2AP1 CDK2AP2 CDK4 CDK5 CDK8 CDKAL1 CDKN1C CDKN2A CDKN2D CDKN3 CDON CDS2 CEBPD CEBPG CELF1 CELF2 CELF3 CEMIP2 CENPA CENPN CENPQ CEP15 CEP152 CEP192 CEP295 CEP68 CFAP69 CFI CGGBP1 CGREF1 CHAC1 CHAF1B CHCHD2 CHD5 CHGB CHIC2 CHKA CHKB CHL1 CHMP1B CHMP4A CHMP7 CHORDC1 CHP1 CHRNB1 CHSY1 CHTOP CIDEC CIRBP CKAP4 CKAP5 CKS1B CKS2 CLDN18 CLDN8 CLEC4A CLEC5A CLIC1 CLIC4 CLINT1 CLK4 CLN6 CLSTN1 CLTB CLTC CLTCL1 CLU CLUH CMA1 CMAS CMC2 CMTM6 CNDP2 CNIH1 CNOT8 CNP CNPY2 COA3 COASY COG4 COL3A1 COL4A1 COL8A2 COL9A1 COL9A2 COMMD4 COMMD8 COMP COPA COPG1 COPS3 COPS6 COPZ1 COQ10B CORO1C CORT COX15 COX5A COX7A2 COX8A CPE CPLANE1 CPM CPNE6 CPSF4 CPT1A CPT2 CPTP CRABP2 CRELD1 CRELD2 CRISP2 CRISP3 CRK CRKL CRLF3 CRMP1 CROT CRTAP CRTC3 CRY2 CRYAB CRYL1 CSE1L CSGALNACT2 CSK CSNK1A1 CSNK1E CSNK1G1 CSNK2A2 CSRNP2 CTAGE9 CTBP1 CTC1 CTDP1 CTNNA2 CTNNBIP1 CTNNBL1 CTNND1 CTPS1 CTPS2 CTR9 CTSE CTSF CTSO CTSS CTSV CUEDC1 CUEDC2 CUL2 CUL4B CUX2 CWC25 CWF19L1 CXCL1 CXCL10 CXCL8 CXXC4 CYB5R3 CYB5R4 CYBB CYC1 CYP27A1 CYTH4 DAPK3 DAPP1 DAZAP1 DBF4 DBF4B DCAF16 DCAF6 DCK DCLRE1A DCP2 DCPS DCTD DCTN3 DCUN1D1 DCX DCXR DDAH1 DDAH2 DDB2 DDHD2 DDN DDO DDX24 DDX39A DDX3Y DDX50 DDX56 DEAF1 DECR1 DEGS1 DEK DENND1B DENND3 DENND4C DENND6B DENR DEPDC5 DERA DERL1 DET1 DGCR2 DGKA DGKD DGKI DGKZ DHCR24 DHX35 DHX57 DHX9 DIMT1 DIO1 DIS3 DKC1 DKK1 DLC1 DLD DLGAP5 DMPK DNAAF11 DNAAF2 DNAH17 DNAI4 DNAJB1 DNAJB14 DNAJC10 DNAJC16 DNAJC7 DNAJC8 DNAJC9 DNASE2 DNMT1 DNMT3A DNMT3B DNPEP DOCK4 DOLK DONSON DOP1B DPEP1 DPH2 DPM2 DPP4 DPP6 DRAP1 DRC11 DRC3 DRC4 DSC1 DSC3 DST DSTYK DTNA DTYMK DUS4L DUSP14 DVL1 DVL3 DYM DYNC1H1 DYNC1I1 DYNLL1 DYNLRB1 DYNLT3 DYSF E2F4 E4F1 EAPP EBI3 EBLN2 EBNA1BP2 EBP ECH1 ECHS1 ECPAS ECT2 EEF1A1 EEF1B2 EEF1D EEF1E1 EFCAB11 EFCAB14 EFCC1 EFHD2 EFNA4 EFNB1 EGFL7 EHD4 EIF1 EIF1B EIF2AK1 EIF2B3 EIF2S1 EIF2S2 EIF3E EIF4B EIF4EBP1 EIF4G2 EIF6 ELAVL4 ELK3 ELL ELMO1 ELOVL1 ELOVL6 ELP1 ELP5 EMD EMP1 EMP3 ENC1 ENDOG ENGASE ENO1 ENOSF1 ENTR1 EOLA2 EPB41L2 EPHX1 EPN3 EPRS1 EPS15L1 EPS8L1 ERAL1 ERBB2 ERCC6L ERG ERG28 ERGIC3 ERH ERMAP ERMP1 ERP29 ESD ESR2 ESRRA ETFB ETV3 ETV6 EVL EXD2 EXOC3 EXOC7 EXOSC8 EXOSC9 EXT1 EXTL1 EXTL3 EYA4 EZH2 F2RL1 FABP3 FABP5 FADS2 FAM111A FAM149B1 FAM169A FAM20B FAM216A FANCE FANCI FAP FARS2 FASTK FASTKD4 FAU FBL FBLN1 FBLN5 FBXL5 FBXO34 FBXO42 FBXO7 FBXW2 FCN3 FDPS FDXR FEN1 FEZF2 FFAR3 FGD6 FGFR2 FGL2 FGR FHIP2B FHIT FHL1 FHL5 FILIP1L FIRRM FKBP14 FKBP1A FKBP3 FKBP4 FLI1 FLOT2 FLT1 FLT4 FMOD FMR1 FN1 FOLR2 FOSL2 FOXC2 FOXD2 FOXF2 FOXI1 FOXN1 FOXO1 FOXO3 FOXRED2 FPGT FRMD4A FRMPD1 FST FSTL1 FSTL3 FTH1 FUS FUT3 FXR1 FXYD6 FZD1 FZD10 FZD3 FZD7 FZD9 G3BP1 G3BP2 G6PC3 G6PD GAB1 GAB2 GABARAPL2 GABPB1 GABRA4 GABRD GADD45A GAL3ST4 GALE GALNT7 GALT GAMT GANAB GATD3 GBE1 GBX2 GCK GCKR GCLC GCLM GCN1 GDE1 GDF10 GDF15 GDI2 GDPD2 GEM GET3 GGNBP2 GID4 GIMAP6 GINS2 GIT2 GJA1 GJC1 GLA GLB1 GLB1L GLO1 GLRX3 GLT8D2 GLUD2 GLYR1 GMFB GMNN GMPPA GNA11 GNA13 GNAI2 GNAS GNG3 GNG5 GNL3 GNPAT GNPDA1 GOLGA3 GOLGA4 GOLGA8H GOLIM4 GOLPH3 GPAA1 GPM6A GPNMB GPR157 GPR161 GPR3 GPR39 GPR4 GPR63 GPS1 GPSM3 GPX1 GPX4 GRAP2 GRB7 GRIA1 GRIA4 GRK3 GRK4 GRK5 GRN GRSF1 GRTP1 GSN GSTK1 GSTM4 GTF2E2 GTF2H5 GTF3C1 GTF3C5 GTPBP3 GTPBP8 GYPC GZMA GZMH GZMK H1-3 H2AC6 H2BC11 H2BC12 H2BC21 H3-3B HABP4 HACD2 HADH HAPLN2 HARS1 HAT1 HAUS4 HCFC1R1 HCLS1 HDAC1 HDAC2 HDAC6 HDDC2 HDGF HDLBP HFE HGH1 HIC1 HIC2 HIGD1A HIGD1B HINFP HLA-DPA1 HLA-DQA1 HLA-DQB2 HLTF HMG20B HMGA1 HMGB1 HMGB2 HMGCL HMGN2 HMGN5 HMOX1 HNRNPA2B1 HNRNPA3 HNRNPC HNRNPD HNRNPF HNRNPUL1 HOMER1 HOMER3 HOOK1 HOXB5 HOXB7 HPF1 HRH3 HS3ST3A1 HSD17B10 HSD17B12 HSD17B4 HSD17B7 HSF4 HSP90AB1 HSPA1A HSPA1L HSPB6 HSPD1 HTATIP2 HTATSF1 HTN3 HTT IARS1 IARS2 ICE2 ICMT IDUA IER3 IFI16 IFIT2 IFITM2 IFNAR1 IFNGR1 IFRD1 IFRD2 IFT25 IFT46 IFT57 IFT74 IGBP1 IGF1 IGSF1 IL10RB IL11RA IL13RA2 IL18RAP IL1A IL1RN IL22RA1 IL36RN IL6 ILK IMPA1 IMPA2 IMPDH2 INA INPP1 INPP5A INSIG1 IPCEF1 IQGAP1 IREB2 IRF6 IRS1 IRX4 ISG20L2 ISOC2 ITGA1 ITGA5 ITGAE ITGAL ITGB1BP1 ITGB3BP ITGB5 ITM2A ITPA ITPK1 ITPR3 ITPRID2 IZUMO4 JADE2 JAK2 JMJD1C JMJD6 JPH2 JPT1 JUP KANK2 KANSL2 KAT2B KAT5 KAT7 KAZALD1 KCNA1 KCNC4 KCND1 KCNH6 KCNIP2 KCNJ2 KCNJ3 KCNK12 KCNMB2 KCNMB4 KCTD17 KCTD2 KCTD20 KDELR1 KDELR2 KDELR3 KDM1A KDM2A KDM3A KDM3B KDM4B KDM4C KDM5B KDM5C KDM8 KDR KHDRBS1 KHDRBS3 KHSRP KIAA1549L KIF11 KIF14 KIF15 KIF18A KIF18B KIF20A KIF20B KIF23 KIF2C KIF4A KIFBP KL KLC2 KLHDC2 KLHL3 KLK11 KLK6 KLK7 KLRB1 KLRD1 KNOP1 KNTC1 KPNA2 KPNA3 KRAS KRCC1 KREMEN2 KRR1 KRT18 KRT32 KRT7 KTN1 L3MBTL1 LAMP2 LAPTM4B LARGE1 LARP4 LATS1 LAX1 LBR LCMT2 LDAH LDB3 LDHA LDHB LEPR LGALS1 LGALS3BP LGALS4 LGMN LIAS LIG1 LIG3 LILRB1 LILRB5 LIMCH1 LIMK1 LIN7B LIPA LLGL1 LMAN1 LMAN2 LMF1 LMNB1 LMNB2 LMO2 LMTK2 LOXL2 LPAR3 LPAR6 LPCAT1 LPIN2 LRBA LRIG2 LRP10 LRP2 LRPAP1 LRRC36 LRRC40 LRRC41 LRRTM4 LSG1 LSM3 LSM5 LSM6 LSM7 LSM8 LTBR LYPLA1 LYRM1 LYRM2 LYRM4 LYVE1 M6PR MACIR MACO1 MAD2L1 MAGED2 MAGEL2 MAGI2 MAGT1 MAK16 MALT1 MAN1A1 MAN2B1 MAN2B2 MANBA MANSC1 MAOA MAP2K6 MAP2K7 MAP3K10 MAP3K11 MAP3K4 MAP3K8 MAP4 MAP4K4 MAP4K5 MAP7D1 MAPK1 MAPK13 MAPK8IP2 MAPK8IP3 MAPK9 MAPKAP1 MARCKSL1 MARF1 MAU2 MAVS MB MBOAT2 MBOAT7 MBTPS1 MCAT MCCC2 MCM3 MCM5 MCM6 MCOLN3 MCPH1 MCTS1 ME1 MEAK7 MECP2 MECR MED17 MED24 MED25 MED28 MED8 MEGF6 MEPCE MEST METRN METTL13 METTL2B MEX3C MFAP2 MFSD6 MGAT3 MGAT4B MGST2 MICALL1 MID2 MIF MILR1 MINDY1 MIS18A MKI67 MKNK1 MKRN2 MLC1 MLF1 MLLT11 MLPH MLST8 MMACHC MME MMP14 MMP2 MMP24 MMP27 MMP28 MOCS1 MOCS2 MORC2 MPHOSPH9 MPPE1 MPZL1 MRFAP1L1 MRGBP MRM3 MRPL12 MRPL13 MRPL16 MRPL17 MRPL18 MRPL19 MRPL20 MRPL23 MRPL24 MRPL3 MRPL35 MRPL4 MRPL49 MRPS12 MRPS16 MRPS28 MRPS31 MRPS33 MRPS34 MRPS7 MS4A1 MS4A2 MSH3 MSH6 MSL1 MSMO1 MSR1 MSX1 MTA1 MTAP MTERF3 MTG1 MTHFD1 MTM1 MTOR MTR MUS81 MVP MX2 MXD3 MXI1 MYBPC3 MYC MYCBP MYCBP2 MYCT1 MYH11 MYL12B MYL6B MYO10 MYO16 MYO1C MYO1D MYO5A MYO9B MYOF MYOZ1 MZB1 MZT2A N4BP2L2 N4BP3 NAGPA NAP1L1 NAP1L2 NAPA NARF NAT10 NBL1 NBN NCAN NCAPD2 NCAPG2 NCAPH NCOA3 NCOR2 NCS1 NDC1 NDC80 NDRG2 NDUFA3 NDUFA5 NDUFAB1 NDUFAF3 NDUFB1 NDUFB11 NDUFB3 NEBL NECTIN3 NEDD4L NEIL1 NEIL3 NEK2 NELFB NELFCD NELFE NEMF NEMP1 NENF NES NETO2 NEURL1 NEUROD6 NF2 NFATC2IP NFIX NFKBIA NFRKB NFYC NHLH2 NIN NINJ1 NIPA2 NISCH NIT2 NKX2-2 NLE1 NME4 NMNAT2 NMRK1 NMT1 NMU NNT NOAZFP NOCT NOL3 NOL6 NOLC1 NONO NOP10 NOP2 NOP56 NPC2 NPEPPS NPLOC4 NPM1 NPRL3 NPTN NPTXR NPY NPY1R NQO1 NR2F1 NR2F6 NR3C2 NR5A2 NR6A1 NRAS NRBF2 NRDE2 NRGN NRIP1 NRIP2 NRP1 NSD3 NSDHL NSL1 NSMF NT5DC2 NT5M NTAN1 NUBPL NUDT1 NUP50 NUP58 NUP62 NUP85 NUP88 NUP93 NUPR1 NUSAP1 NVL NXPH3 OAZ2 OGA OGDHL OGFRL1 OGG1 OGN OIP5 OLA1 OLFML2B OLR1 OPA1 OPLAH OR10H3 OR12D3 ORAI3 ORMDL2 OSBPL10 OSBPL9 OSGEP OSGEPL1 OSGIN1 OTUD4 OXA1L OXSM OXTR P2RY1 P3H1 P3H3 P4HA2 PABPC1 PACS1 PAFAH1B1 PAICS PAK4 PALB2 PALM PAPOLA PAPPA PAPSS2 PARG PARP1 PARP11 PARP2 PATZ1 PAWR PBXIP1 PCBP4 PCDHA9 PCDHB6 PCDHGC3 PCGF2 PCLAF PCLO PCM1 PCMT1 PCMTD2 PCNA PCSK2 PCYOX1L PCYT1B PDE1B PDE2A PDE3B PDE5A PDE6B PDIA4 PDK2 PDPN PDPR PDXDC1 PDYN PDZD7 PEA15 PEBP1 PEPD PEX12 PEX16 PEX2 PEX3 PEX5 PEX5L PFAS PFDN4 PFKFB4 PFKP PGAM1 PGAP1 PGAP3 PGD PGF PGLS PGLYRP4 PGM1 PGM5 PGPEP1 PGRMC1 PHB1 PHB2 PHF1 PHGDH PHLDA3 PHLPP2 PHYH PIAS2 PIAS3 PIERCE1 PIGB PIGF PIGH PIGK PIK3C2G PIK3CA PIK3R3 PIK3R5 PITRM1 PKM PKMYT1 PLA2G4A PLA2G5 PLA2R1 PLAA PLAAT4 PLAGL1 PLCD1 PLEC PLEKHA2 PLEKHA6 PLEKHM1 PLEKHO1 PLGRKT PLK1 PLOD2 PLOD3 PLSCR3 PLXNA2 PLXNB3 PMM1 PMM2 PMPCA PNKP PNMA2 PNN PNO1 PNP PNPLA2 PNPLA4 PNPO POGK POGLUT1 POGZ POLA1 POLD1 POLD2 POLQ POLR2A POLR2D POLR2F POLR2G POLR2I POLR3C POLR3D POLR3K POMGNT1 POP5 POP7 POU2F1 POU6F1 PPA1 PPA2 PPARG PPCS PPFIA2 PPIH PPM1E PPME1 PPP1CC PPP1R10 PPP1R12A PPP1R14B PPP1R37 PPP2CB PPP2R1A PPP2R2A PPP2R3B PPP2R5B PPP2R5C PPP6R1 PRAF2 PRAMEF10 PRC1 PRDM2 PRDX1 PRDX4 PRELID3A PRELP PRKAA1 PRKAB1 PRKACA PRKAG2 PRKAR2A PRKCG PRKCSH PRKG1 PRKN PRMT1 PRMT5 PRMT7 PRORP PROX1 PROZ PRPF3 PRPF4 PRPS1 PRR3 PRR36 PRR5 PRR7 PRRC1 PRRC2C PRSS21 PRSS23 PRX PSD3 PSIP1 PSKH1 PSMA7 PSMB1 PSMB10 PSMB2 PSMB3 PSMB4 PSMB5 PSMB9 PSMC3 PSMC3IP PSMC4 PSMC5 PSMC6 PSMD12 PSMD13 PSMD4 PSMD8 PSMD9 PSME1 PSME3 PSMG1 PSMG2 PSPH PSTPIP1 PTBP1 PTCH1 PTGDS PTGER3 PTGES3 PTMA PTP4A2 PTPN1 PTPN21 PTPRA PTPRB PTPRCAP PTPRF PTPRH PTPRK PTTG1IP PUDP PUM3 PVR PWP1 PWP2 PXMP2 PYGL PYGO1 QDPR QPCT QPRT RAB1B RAB22A RAB25 RAB35 RAB3A RAB3D RAB3GAP2 RAB40B RAB5A RAB5IF RABEP2 RAC1 RAC3 RACGAP1 RAD51B RAD51D RAE1 RAI14 RAMP2 RAN RANBP10 RANBP2 RAP1A RAP1GDS1 RAP2A RAPGEF4 RARB RASAL1 RASIP1 RASSF8 RB1 RBBP4 RBFOX2 RBL1 RBM14 RBM15 RBM15B RBM22 RBM23 RBM25 RBM34 RBM38 RBM41 RBM42 RBM5 RBM6 RBP1 RBX1 RCAN3 RCC1L RCN1 REEP5 RELB RER1 REXO2 REXO4 RFC2 RFC4 RFC5 RFXAP RGCC RGS12 RGS14 RGS20 RGS3 RGS6 RGS9 RHBDF2 RHBDL1 RHEB RHOA RHOT1 RHOT2 RIF1 RIMS2 RIMS3 RIOK3 RIPOR2 RLF RLIG1 RMDN3 RNF10 RNF103 RNF122 RNF138 RNF167 RNF2 RNF216 RNF25 RNF4 RNFT2 RNMT RNPEP RNPS1 ROGDI ROR1 RORA RPA1 RPF1 RPH3AL RPIA RPL11 RPL13 RPL14 RPL15 RPL18 RPL23A RPL24 RPL26L1 RPL30 RPL31 RPL32 RPL35 RPL35A RPL36 RPL36AL RPL37 RPL37A RPL4 RPL41 RPL6 RPL7A RPLP0 RPLP1 RPP30 RPS13 RPS14 RPS15A RPS19 RPS2 RPS20 RPS21 RPS24 RPS27 RPS27A RPS29 RPS3 RPS3A RPS4X RPS4Y1 RPS5 RPS6KA1 RPS6KA2 RPS6KA4 RPS6KA6 RPS6KB2 RPS9 RPSA RPUSD2 RRAD RRM1 RRP1 RRP15 RRP1B RRP7A RSAD1 RSAD2 RSBN1 RSRC2 RSU1 RTCA RTN1 RTN2 RTN3 RTRAF RUBCN RUVBL2 RWDD1 RWDD2B RXRG RXYLT1 S100A3 S100A4 S100A6 S100B S1PR5 SACK1E SACM1L SACS SAT1 SBSPON SCAMP3 SCAMP5 SCAND1 SCARB1 SCLY SCML2 SCN3B SCN7A SCN8A SCNN1D SCP2 SCRN3 SDC1 SDC2 SDC4 SDCBP SDF4 SDHA SDHC SDS SEC13 SEC16A SEC23A SEC23IP SEC24B SEC61A1 SEC61A2 SEC61B SECISBP2L SEMA4F SEMA6B SEMA6C SEPHS2 SERBP1 SERF2 SERINC1 SERINC3 SERP1 SERPINB13 SERPINB6 SERPINB8 SERPINE1 SET SETBP1 SETD1A SETD2 SETD3 SETDB1 SEZ6L2 SF3A2 SF3A3 SF3B3 SF3B4 SFPQ SFSWAP SFXN1 SFXN3 SGCA SGSM2 SH2D3A SH3BGR SH3BP2 SH3GL3 SH3PXD2A SHCBP1 SHLD2 SHOC2 SHROOM2 SIAH2 SIDT2 SIGMAR1 SIRT4 SIT1 SKIC2 SKIC8 SKP2 SLAMF1 SLC11A1 SLC15A2 SLC16A3 SLC17A5 SLC19A1 SLC1A6 SLC25A15 SLC25A17 SLC25A20 SLC25A32 SLC25A38 SLC25A4 SLC25A5 SLC27A2 SLC27A3 SLC29A2 SLC29A3 SLC2A4RG SLC2A6 SLC31A1 SLC33A1 SLC35B1 SLC35H1 SLC37A4 SLC39A4 SLC3A2 SLC41A3 SLC48A1 SLC4A3 SLC52A1 SLC67A1 SLC6A15 SLC6A6 SLC6A9 SLC7A1 SLC7A11 SLC7A4 SLC7A6 SLC7A7 SLC7A8 SLC8A1 SLC9A1 SLC9A5 SLC9A7 SLC9D1 SLCO3A1 SLF2 SLFN12 SLIT2 SMAD2 SMAD5 SMAGP SMARCE1 SMC2 SMC4 SMCHD1 SMG5 SMPDL3A SMS SNAPC1 SNF8 SNPH SNRNP25 SNRNP35 SNRPA1 SNRPB2 SNRPD1 SNRPD2 SNRPF SNRPG SNTA1 SNX19 SNX27 SOAT1 SOCS7 SOD2 SORCS3 SOS1 SOX10 SOX2 SOX21 SOX5 SP140 SP4 SPA17 SPACA9 SPAG16 SPAG5 SPAG9 SPATA20 SPATA6 SPATS2L SPC25 SPCS1 SPCS3 SPDL1 SPI1 SPIDR SPON1 SPR SPRY2 SPRYD7 SPTAN1 SPTBN5 SPTLC1 SPTSSA SQSTM1 SREBF1 SRGAP2 SRGAP3 SRM SRR SRRM1 SRRM2 SRSF3 SRSF6 SS18L2 SSBP1 SSBP2 SSNA1 SSPN SSR1 SSR4 SSRP1 ST8SIA1 ST8SIA3 STAMBP STAP1 STAT3 STK11 STK16 STK25 STMN1 STON1 STRN SUB1 SUCO SUGP1 SULT2B1 SUPT16H SUPT20H SUPT3H SUPT7L SUPV3L1 SURF2 SUSD4 SUV39H1 SUZ12 SYN1 SYNCRIP SYNE2 SYNGR2 SYNM SYPL1 SYT13 SYT17 SZT2 TAC1 TACC2 TACC3 TAF10 TAF1A TAF1B TAF4B TAF6L TANC2 TAP2 TARDBP TARS1 TAS2R16 TASOR TATDN2 TAX1BP1 TBC1D16 TBC1D19 TBC1D22A TBC1D5 TBCB TBL2 TBP TBR1 TBX19 TBX5 TCERG1 TCF25 TCF7L2 TCN2 TCP1 TDP1 TDRKH TECR TEF TENM3 TENT4A TENT5C TERF1 TES TESK1 TESK2 TEX264 TEX30 TFAP2A TFDP1 TFDP2 TFG TFPI2 TGFB1 TGFBI TGFBRAP1 TGIF2 THEMIS2 THRA THTPA TIMELESS TIMM13 TIMM9 TIMP1 TIPARP TJP1 TJP3 TK1 TKT TLE1 TLE3 TLK2 TLR6 TM2D1 TM2D3 TM4SF1 TM6SF1 TM9SF3 TMCC2 TMCO1 TMCO6 TMED10 TMED2 TMED3 TMEM106C TMEM109 TMEM120B TMEM134 TMEM147 TMEM160 TMEM176A TMEM187 TMEM255A TMEM258 TMEM259 TMEM50A TMEM53 TMEM59 TMEM80 TMEM97 TMPO TMPRSS2 TMX1 TNFAIP1 TNFAIP6 TNFAIP8 TNFRSF12A TNFRSF25 TNFSF12 TNFSF15 TNIP1 TNNC1 TNNI3K TNPO1 TNRC6B TNS2 TNS4 TOB2 TOM1 TOM1L1 TOMM20 TOMM40 TOMM70 TOP2A TOR4A TP53 TP53AIP1 TP53BP1 TP53I3 TP73 TPGS2 TPI1 TPPP TPX2 TRAK2 TRAM1 TRAM2 TRAPPC13 TRAPPC2L TRAPPC3 TRAPPC6A TRDMT1 TREM2 TRIB1 TRIM14 TRIM24 TRIM26 TRIM28 TRIM31 TRIM32 TRIM5 TRIM52 TRIM68 TRIM8 TRIP10 TRIP11 TRIP13 TRMT2B TRO TROAP TRPC4 TRPM1 TSC22D3 TSKS TSLIG3A TSPAN3 TSPAN6 TSPAN9 TSPO TSSC4 TTC27 TTC3 TTC31 TTF2 TTI2 TTK TTLL3 TUBA1B TUBB TUBB4A TUBD1 TUBG1 TUFM TUG1 TXN2 TXNDC15 TXNDC9 TYMP TYRP1 UAP1 UBAP1 UBAP2L UBE2C UBE2D1 UBE2D2 UBE2G1 UBE2H UBE2L6 UBE2Q1 UBE2S UBE2W UBE2Z UBE3C UBP1 UBR4 UBTF UBXN1 UCHL3 UCHL5 UFC1 UGCG UGDH UGGT2 ULBP2 UNC45A UNC50 UNC5C UPF3B UQCC1 UQCR10 UQCRB UQCRC1 UQCRFS1 UROS USE1 USO1 USP1 USP12 USP21 USP22 USP24 USP25 USP27X USP36 USP39 USP46 USP47 USP49 UTP20 UTRN UXT VAC14 VAPA VAT1 VBP1 VCAM1 VDAC2 VEGFA VGF VGLL4 VIM VKORC1 VLDLR VPS11 VPS13A VPS13B VPS26A VPS35L VPS41 VPS4B VRK1 VRK2 VSTM4 VTI1B VWA8 WAC WARS1 WASF2 WASHC3 WASHC4 WBP4 WDFY3 WDR1 WDR12 WDR4 WDR43 WDR45B WDR48 WDR6 WDR76 WDR82 WDTC1 WIPF2 WNK1 WNT5A WNT6 WNT7A XCL1 XPO1 XPO6 XYLT2 YAF2 YARS2 YBX1 YBX3 YIF1A YIPF6 YPEL5 YTHDC2 YWHAB YY1 ZBBX ZBTB1 ZBTB11 ZBTB14 ZBTB16 ZBTB3 ZBTB38 ZC2HC1C ZC3H12A ZC3H3 ZC3H7A ZCCHC14 ZCCHC24 ZDHHC4 ZDHHC6 ZDHHC7 ZER1 ZFHX3 ZFP2 ZFP36L1 ZFPL1 ZFPM2 ZIC1 ZKSCAN8 ZMAT5 ZMPSTE24 ZMYM1 ZNF10 ZNF107 ZNF14 ZNF154 ZNF174 ZNF175 ZNF207 ZNF224 ZNF225 ZNF235 ZNF273 ZNF354A ZNF391 ZNF415 ZNF440 ZNF510 ZNF544 ZNF550 ZNF557 ZNF606 ZNF609 ZNF623 ZNF646 ZNF667 ZNF671 ZNF672 ZNF675 ZNF688 ZNF7 ZNF74 ZNF75D ZNF76 ZNF771 ZNF804A ZNHIT1 ZPR1 ZSCAN32 ZSCAN9 ZW10 ZWILCH
